Paper: PMC11496261
Gene lists read by software from the paper's tables and supplementary files (Rummagene). Names were converted to human gene symbols, whatever the organism studied; row order is not kept.

Column: fpubh-12-1462675.nxml-Table_1-Indicators
Genes (5): HCFC1, HR, RPE, DBP, POMT1
